Paper: PMC12182380
Gene lists read by software from the paper's tables and supplementary files (Rummagene). Names were converted to human gene symbols, whatever the organism studied; row order is not kept.

Column: mmc1.docx-0-Gene_symbol
Genes (13): GAPDH GPX4 HMOX1 IL10 IL6 KEAP1 NFKB1 NQO1 NQO2 SOD1 SOD2 TLR4 TXN
